Paper: PMC3000806 (part 3 of 4)
Source: Rummagene, which extracts columns of genes from supplementary tables. Genes are given as human symbols even where the study used another organism, and not in the table's order.

Column: pone.0014272.s009.xls-BI2_2h-HGNC_gene_symbol
Genes (347): PUS7L, WNT4, MTPN, PRRG2, FOXQ1, ALG6, SCGB1A1, LIMA1, WDR26, CYP4F12, ACP3, OAS1, TCEA3, ITGAV, PRODH, CCDC14, TNFAIP2, SERPINB3, CCNA2, HES5, GLRX, DCUN1D4, HS3ST2, STX19, CYP4B1, STARD13, CETN3, BCAT1, CAT, ID2, CD79B, USP53, SEMA6D, KLK8, EIF5A2, ALPG, CNFN, PALM, TROAP, IL15, TAS2R10, INKA1, TRAM2, YPEL3, GPER1, PLAC8, ADGRA3, ATP6V1B1, FAM91A1, SERPINB4, H2BC5, SHOC2, NDRG4, CEPT1, ID1, OBI1, TGM1, HES1, SCG5, RPAP3, KBTBD8, BGN, MUC16, DDX3X, E2F3, SLC25A36, NMU, CUL4B, IVNS1ABP, ARL5B, BCO1, TDG, H2AC18, H1-1, TP53INP1, P2RY2, NR2E3, VWF, RPTN, PTPN12, CCDC80, DAPL1, HPGD, TNFRSF11B, XPO1, HAPSTR1, ADHFE1, MXD1, PI3, DEPDC1, PLA2G7, PRP4K, SPRR1A, F3, PPFIBP2, TMEM123, CTDSPL2, ASS1, GSN, KRT6B, CENPQ, HSPE1, B3GALT4, SMC4, CYP3A5, FAM111B, HES2, HSPH1, S100A8, PGAM4, KLF6, TPRKB, HRK, TOP2A, IFITM1, NME2, VTCN1, CEP120, TNPO1, NUFIP2, RDX, RECQL, FBP1, RIOK2, PPTC7, CDH2, SCNN1A, CYP4F3, TMTC3, ANKRD35, CCDC117, KLF4, DRD4, CDKN1B, UQCRB, SP3, TMEM79, MCFD2, VSNL1, NRG2, ANXA9, NRG4, GPNMB, KLHL28, CLCA4, NEDD1, TBC1D4, CASP1, GSKIP, AASDHPPT, NICN1, FGD2, LAMB2, LGALS7, GNA13, PRKCD, CTNNAL1, MTUS2, NMRK1, GRPEL2, AMD1, EDAR, ACADM, DSG4, SERPINE2, KRT15, APCDD1, MPZL2, SENP6, TMEM45B, RAB26, AP1S2, RGS12, CBFB, LIMK2, WFDC3, RIPK4, E2F7, HSPB3, MIB1, NRIP1, CSNK1G3, SRPK2, KLK7, NAP1L1, NCF2, GABRE, SDCBP2, DEFB1, BASP1, NEURL3, HSP90AA1, RNF39, LCOR, CLIC3, BCLAF1, USP8, FXYD3, EIF4G2, MIX23, TARDBP, MMP12, API5, TMT1A, HIF1A, NOTCH3, CYP4X1, LTN1, WDR44, RASD1, RAET1G, NFRKB, RTN4, ALDH3A1, ARID5B, HBEGF, PWWP2A, KRT10, PDCD4, WDHD1, KPNA3, CRABP2, EXPH5, CEBPD, SMC2, CDK5R1, KLK10, S100A4, KLHL7, STON1, GBP6, RAB23, PLEKHA6, CEACAM6, AKR1C2, PAPLN, SLC39A2, TRIM31, SMARCA5, CLDN8, PTGS2, BEGAIN, OLFM4, SLC16A5, RC3H2, PIR, MINDY1, SCPEP1, NOXA1, BAZ1A, DDIAS, GNAQ, DDX21, ZNF30, TMSB4X, C5orf34, SPRED1, TJP3, H2BC21, TNFRSF14, GPAM, ASIP, RPS29, TNFSF10, ERBB3, KIFBP, RB1, RAB40B, AMY1B, HCAR2, TATDN1, ATF3, TMEM236, ALDH1A1, XPR1, DYNLT3, CEP55, LEMD3, ARRDC4, TMX3, TCF12, CALD1, MAGEF1, LMO1, LEMD1, FGD3, NUAK1, ARHGAP12, BRMS1L, MAF, KLK11, SLC25A25, RFX4, GPR15LG, ADH7, PMEPA1, DCBLD2, AKR1B10, FOS, KRT13, ZSWIM6, JUN, NUPR1, DMTF1, ROCK1, PROM2, CSRNP2, NOTCH1, RRM2B, FZD7, MYADM, FBXO32, MAL, GBP2, KRT3, CNOT7, NUDT21, SLPI, HMMR, AOPEP, EIF3J, MAN2A1, ETV5, ZFC3H1, REL, ANLN, YWHAG, LYAR, HSPD1, MST1, ABCD3, G3BP2, GNE, BNIPL, CLCA2, NXF1, KMT2E, EPHA4, UBE2V2, VANGL2, NRP1, ALDH3B2, TMEM37, FUT2, PLA2G10, DNAJB9, UBA7

Column: pone.0014272.s009.xls-BI2_4h-HGNC_gene_symbol
Genes (330): GLRX, TNFSF10, RGCC, MMP13, TSC22D3, DHRS9, TNS3, LMTK3, MTUS2, SREBF1, ZNF467, PRODH, CYP3A5, ALDH3B2, SF1, SPRR1A, PHLDB2, RAD21, GSN, HCAR2, RNF39, PIK3IP1, DGKA, TTYH2, BMF, MMP12, ORC6, AJUBA, IGSF3, CYP4F3, CRABP2, TAF6, ADARB1, THEM6, ADGRF1, DAPK1, TMEM70, SNX21, KRT19, GPNMB, ALPG, SPTSSB, FGD3, GRB7, UGCG, SCNN1A, SMPDL3A, SRFBP1, TCEA3, WFDC2, PLXNB1, WNT10A, CHKA, TP53INP1, SCNN1G, KRT1, IGFBP2, CNST, S100A4, PLEKHA6, CRYBG2, DBNDD1, DUSP10, SPON2, OAS1, NOCT, EPN3, FUT2, GPX2, DAPL1, KRT4, ASS1, OVOL2, PROM2, ZBED2, HS3ST2, ZFP91, CLDN1, MUC16, OMD, RBM4, PHLDA3, RYBP, ATP6V1B1, LYNX1, SLIT2, RAB23, DSG4, RC3H2, SEMA6D, BHLHE41, BCO1, PLCXD3, STON1, ADH7, DCN, MPPED2, NRG2, IRX3, LAMB2, C14orf132, KLHL15, HOGA1, DST, RAB7B, ADAMTS1, VSNL1, TNFRSF14, OSBPL2, PLEKHG3, PDZD2, SAMD9, VKORC1L1, CCDC9B, DEFB1, GSK3B, LIMK2, UHRF1, IGFBP3, TNFAIP2, OSBP2, CD70, RBM14, PELI2, CLCA2, ARHGAP11B, VAV3, ID2, CLIC3, SLC39A2, TACC2, S100P, MICB, KLK13, TRIM22, TMSB4X, AGO2, PAPLN, TMEM139, MCM10, ALDH3A1, KITLG, KLK7, PTPRZ1, ACP3, SCARA3, CCNYL1, CASP1, HSPB3, MGST2, TMEM37, THBS1, IL20RB, VGF, HOXC13, SLC25A25, MSRB1, AOPEP, WHAMM, DDIT4, NOXA1, FAM107B, KRT16, RAET1L, NUP58, CDK18, JADE2, CBLN3, SERPINB13, ATR, CCN2, NMU, ZRANB1, FAM43A, C1RL, NUAK1, ADORA2B, NKX3-1, PTGS1, MAOA, OLFML2A, ID1, PNLIPRP3, PMEPA1, ARTN, SPTLC3, TNFSF13B, CCDC191, RARA, SLBP, GPR37L1, USP1, SPOCK2, ID3, HPGD, F3, HCAR3, ECM2, RAB15, KRT10, RXRA, BBOX1, EIF5A2, RIPK4, EPHA4, CLDN8, EZH2, SLC25A22, WFDC11, ZDHHC14, DOCK8, NEBL, PLAC8, AKR1C2, MYC, CENPL, ASCL2, BARD1, ALDH1A1, KLK11, CCNY, GNA15, IRF7, C1orf116, MAF, AKR1B10, PDCL, PROC, ZSCAN31, TIMP3, CLEC2B, SACK1D, SCEL, FXYD3, GJA1, TMT1A, KDM5B, CYP4F12, IL15, NCF2, ZNF385A, TBC1D3B, STARD13, KRT15, NPAS1, LEMD1, LDLR, GPER1, BCL11B, H2BC21, FBXO5, ATG14, ZFP36L2, KRT13, YPEL3, HES6, RPTN, FICD, TGFBR3, PIR, GABRE, VASN, PHF23, SSPN, GAS2L3, WRAP53, FOXRED2, DSC3, KHDRBS3, ADD3, TNFRSF1A, RALGDS, ASIC1, ANXA9, CDA, THBS3, PLD1, SCGB1A1, NDRG4, LRRC75B, MMP28, CYP1B1, FAM222A, CA2, CDKN2D, TRIM31, SLPI, ZNF365, WFDC3, VWF, CCNE1, MT1H, SPTY2D1, RASSF5, AOAH, SSH3, AKR1C4, AKR1C3, FJX1, E2F7, CYP1A1, ST6GALNAC2, FBXL5, BAMBI, SP4, ARHGAP32, EDAR, CLCA4, CBR3, OLFM4, RHOV, NMRK1, PLOD2, DSC2, FBXO32, RDX, PTHLH, NAB1, CEBPD, CD9, ZNF264, SDCBP2, SLC25A19, HMGCS1, NIBAN1, GJB4, GNL3L, VTCN1, AMD1, BCL11A

Column: pone.0014272.s009.xls-BI2_12h-HGNC_gene_symbol
Genes (230): TCN1, ABCG1, MBNL3, POLQ, NDRG4, CLDN8, TSPAN13, TRIP6, IL1B, PLPP2, PSG6, SCGB1A1, SCNN1A, NCF2, KIFBP, SYNE2, MCM7, HES6, WFDC3, SLC43A3, FEN1, RBMS1, CTSD, CDKN2B, RGCC, TUBA4A, ALDH3B1, CDC25A, TNIK, AOAH, H4C8, SMAD5, PLAAT4, PBK, SH2D3C, PGM3, RANBP1, TK1, CDH4, TBL1X, KRT3, SAP18, KITLG, CRAT, KLK11, PCNA, TMEM97, SUMO1, RASSF5, H2BC5, TNNT1, RUMY4, LCN2, ASIC1, ASCL2, DIPK1B, CDH5, MYOF, VTCN1, DKK1, DAPL1, ADGRF1, YTHDC1, VWF, CHCHD6, NKX3-1, PSG3, PSG5, MND1, CLCA4, LAMB2, KLK13, RIN1, TMEM38B, ASS1, BAIAP2L2, CCNA2, FBP1, ASF1B, DPM2, SIPA1L3, GAMT, GOLIM4, ACAD8, MCM2, GPNMB, CENPM, H2AC18, SOX9, PGAP3, TNFRSF25, IGFBP6, ITGB1, RRBP1, FLG, DTL, MVK, ABCC3, NME1, MACROD1, TPM2, TIMP3, PLLP, NASP, CSRNP1, PRSS23, S100A13, KPNA2, MCM5, LPCAT4, MDK, PMEPA1, TMX4, SCARA3, SF1, PDGFA, HPDL, ALDH3B2, MCM3, PTPRZ1, GINS2, FGD3, MUC1, AGFG1, CAPZA1, PSMC3IP, CAD, TSPAN1, POLE2, BGN, DHCR7, CLEC2B, SLC39A1, SOX7, KIFC1, KRT7, C1GALT1, TTYH2, CLCA2, MVD, RRM2, ALPG, DSG4, TGM1, RAD51, SERPINB2, H4C5, TNFAIP2, EXO1, PLEKHA6, KLK10, VANGL2, RBPJ, DEFB1, TLE5, BAD, RBMX2, DBNDD1, NEK2, RBM12B, FBLN1, PURA, SERPINB4, UHMK1, ZMYND19, CLIC3, GPX1, CNGB1, RUNX1, SERPINI1, CAPNS2, ALDH1A1, IGFBP3, HPGD, KRT10, MCM6, SLC35B2, PAICS, S100A4, TNFSF9, CDC45, POMGNT1, HELLS, SLFN11, PI3, ID1, TMPRSS4, CDCA5, ACY1, ALKBH8, CENPA, NET1, CYP3A5, EXOSC5, SLC29A1, TGFBR3, NFRKB, TYMS, LPIN1, ACER3, TUBB3, GET1, GK5, MRPL12, WFDC2, IFRD2, LRATD2, BLM, TYW3, RPTN, CD70, PLOD2, TCEA3, PDCL, CYP4B1, BAG4, CCNE2, CD24, ALDH3A1, ID3, SPRR1A, MCM10, NEURL3, ID2, NRG2, FABP5, HOOK2, CCND2, PRIM1, CEBPD

Column: pone.0014272.s009.xls-BI3_2h-HGNC_gene_symbol
Genes (380): HSPE1, PRPF38B, RECQL, LSM3, TMED7, RPS29, PICALM, MINDY1, KLF4, EXPH5, SMC2, TAF9B, WDHD1, ABCD3, ID2, YWHAG, AASDHPPT, RAB40B, ACADM, MIX23, PUM2, E2F7, PURB, CTDSPL2, S100A4, KTN1, GPER1, MAL, BTF3L4, USP16, PNISR, ATAD1, ZSWIM6, SCAND3, PHF20L1, ESD, BMF, P2RY2, COPS2, OSGIN2, RB1, CDK14, PUS7L, RAP2A, KRT15, OBI1, ADH7, NRP1, HIF1A, TJP1, NXF1, TVP23B, LIMA1, CD44, KLK11, MAN1A2, CRABP2, RC3H2, CALD1, GPBP1, SMC4, SERPINB3, RFX4, BCAT1, NOXA1, UQCRB, CCSER2, GSKIP, CLCF1, CLK1, SCGB1A1, SMARCA5, RIF1, SLC39A2, CMTM6, CNOT7, BCO1, CUL4B, ATF3, APCDD1, TARDBP, EHF, ZWILCH, PSMA4, PGAM4, ROCK1, MYO1B, GNA13, LGALS7, NDUFB3, SMC3, RTN4, ANKRD37, NICN1, LEMD3, JMJD1C, KPNA3, LMAN1, TCF12, ITGAV, UBA7, PIR, NBN, NUPR1, ARID5B, ZNF23, MMP12, MAN2A1, KLHL7, SENP6, ACKR3, MMP9, RPL21, RPL39, DDX3X, TNPO1, HERC4, TCEA3, GTF2H5, PTPN12, ATP6V1B1, CDH2, PPP1R8, DCBLD2, INKA1, NDC1, ZNF75D, TMX3, DDIAS, ALDH3B2, TNFSF10, IPO7, BNIPL, KIFBP, IVNS1ABP, TPRKB, PCM1, RHOV, UBE2V2, CEBPD, TOPORS, NLN, PRRG2, USP8, C12orf60, SLC16A5, NCKAP1, F3, SEC61G, JUN, ZNF30, ZNF658, CKAP2, RDX, AKR1B10, WAPL, NOTCH1, NDRG4, TMED6, BEGAIN, GSN, RELCH, RIPK4, NRIP1, RXRA, CTNNAL1, PDCD10, AKR1C2, WFDC3, CD70, MCFD2, PDCD4, MRPL33, CD46, SCNN1A, MYADM, PPIG, DDX21, AOPEP, ASCL2, PRP4K, EIF2A, ALDH1A1, NAA15, HSP90AA1, DDAH1, HSPH1, MXD1, MIB1, RAB23, LEMD1, PALM, TRAM2, TTK, FIGNL1, UBE2W, AP1G1, GLS, KCTD3, IL33R, BCLAF1, SHOC2, TBC1D4, BRMS1L, WAC, SF3B1, RGS7, YPEL3, IFITM1, CEP55, FBXO32, NUDT21, WDR26, SP3, VTCN1, ANKRD35, C5orf34, ABCC4, MTPN, FZD7, ARL5B, PLAC8, CNOT6, MTUS2, HMMR, MUC16, CLDND2, HAPSTR1, CYP4F12, PRKCD, ANLN, PDIK1L, ATOSA, OLFM4, SERPINB4, DAPL1, FOS, COPB1, ETV5, KRT3, MTREX, TATDN1, FAM91A1, EPHA4, HBEGF, XPOT, CYP4F3, DSG4, SLPI, REL, CHST15, SEMA6D, H4C14, IL15, TOP2A, ZNF451, API5, HSPB3, OAS1, ALDH3A1, HS3ST2, RPL26, PLK4, ASS1, PROM2, PTPRK, DMTF1, AMY1B, CLDN8, DESI2, FBXO11, CLCA4, USP53, RRM2B, HES2, MAF, ATAD2, SCG5, GBP2, CLIC3, TJP3, GNAQ, KRT6B, NCAPG, STON1, CBX1, DEPDC1, DAAM1, DIAPH3, TBC1D15, PRRC2C, ANXA9, CTTN, OTUD6B, RPAP3, G3BP2, CSRNP2, PLA2G10, ZNF654, CLASP2, CDK5R1, BIRC2, NEDD1, TMEM236, PWWP2A, RASD1, PLS3, HNRNPA0, H1-1, PPTC7, PPFIBP2, LUC7L3, CYP3A5, RAD54B, PI3, DHX36, RAB26, PMEPA1, ARHGAP12, XPO1, TIPRL, ANTXR2, CBFB, LARP7, CREBBP, TNFRSF11B, ARRDC4, SDCBP2, KMT2E, CCDC117, RPS27A, RPTN, TMEM123, HSPD1, LCOR, FXYD3, WNT4, POT1, KLK7, RGS12, LTN1, CEPT1, MTBP, CSNK1G3, TMTC3, TMEM79, FERRY3, PRODH, GPAM, ZFC3H1, NAP1L1, STT3B, HIGD1A, ARID4A, RIOK2, PSMC6, RSRP1, VWF, HNRNPK, EIF4G2, CEP120, NUAK1, ZBTB41, RPL9, TNFAIP2, CETN3, TRIM31, HAT1, PPP1R2, SPRR1A, MATR3, EDAR, CD79B, CDC42SE1, KRT10, KRT13, ID3, MBNL1, SDCBP, CDKN1B

Column: pone.0014272.s009.xls-BI3_4h-HGNC_gene_symbol
Genes (234): CDK18, S100A4, KLK11, AKR1C4, PLD1, SPON2, WNT7B, NKX3-1, CLDN1, SLIT2, AKR1B10, CLEC2B, GPR87, GPX2, ARTN, HCAR2, KRT15, C1RL, SLPI, NMRK1, ASXL1, AKR1C2, YPEL3, CYP3A5, ADH7, ARSI, SPRR1A, TNS3, BHLHE41, VSNL1, OVOL2, ALDH1A1, MPPED2, PDCL, C14orf132, ALDH3B2, BCL11A, PIK3IP1, SPRR1B, ACER3, AGO2, SAMD9, CCN1, HPGD, RGS11, FAT2, PRODH, SP4, RGCC, EDAR, OLFML2A, SPTLC3, GNE, BCL2L10, DUOXA1, YWHAG, JADE2, RASSF5, SSH3, TIMP3, MGST2, HOGA1, VWF, VASN, FICD, DHRS9, IL15, ASS1, ASIC1, BTN3A2, TRIM31, NOCT, SCGB1A1, AMH, TNFAIP2, ALDH3A1, CAPZA1, HOXC13, EPHA4, NDRG4, PDLIM4, JUN, MMP13, PALM, THEM6, NUP58, KRT3, IPO7, MAOA, NAB1, ID1, FUT2, KRT1, TMEM37, KLK7, CAT, BAMBI, MSRB1, SEMA6D, STON1, CLIC3, MMP28, CYP4F3, GRAMD1A, ORC6, NOXA1, CBR3, TNFSF10, ASCL2, FAM222A, NUAK1, MBTD1, GPR37L1, CD70, PAPLN, VPS9D1, ZSCAN31, HSPB3, CLDN8, CRABP2, RRBP1, DEFB1, THBS1, HES6, CAMK2A, ZFP36L2, ARL6IP1, CHKA, FBXO32, AOPEP, IGFBP2, SLC39A2, WNT10A, PYCARD, KRT16, ZNF467, KRT4, SCNN1A, TACC2, CCN2, PDZD2, ADAMTS1, FAM107B, TNFRSF14, PNLIPRP3, GPER1, BMF, IRX3, TUBA3D, WFDC3, CIAO2A, TSC22D3, DUSP10, MMP12, ADORA2B, BCO1, RYBP, RALGDS, CDKN2D, DAPK1, PLOD2, SDCBP2, ID3, TNFRSF1A, KLF5, TSC22D2, KLK13, CYP1A1, TMEM79, VKORC1L1, ADARB1, MCM10, ATP6V1B1, PLEKHG3, PLCXD3, GATA3, HS3ST2, AKR1C3, CCDC102A, C1orf116, RNF6, DSG3, TGFBR3, MAF, DSG4, PMEPA1, KRT13, VAV3, OLFM4, KRT10, DAPL1, CEBPD, RPTN, PHLDB2, ZNF385A, GPRC5C, PLEKHA7, CYP4F12, CLCA2, MTUS2, RNF144B, RAB7B, RIPK4, GSN, IL20RB, RNF39, ZMYND19, RXRA, LRRC75B, WFDC11, ID2, NRG2, PELI2, TCEA3, SLC5A8, SPOCK2, FXYD3, MUC16, CASP1, DST, HMOX1, ALPG, ADGRF1, LMTK3, CYP1B1, RARA, EPN3, GRB7, DENND2D, HCAR3, NEDD4, CCDC9B, BGN, LYNX1

Column: pone.0014272.s009.xls-BI3_12h-HGNC_gene_symbol
Genes (234): SYNE2, DAPL1, TTC14, SLC43A3, GJB2, PLLP, PAICS, ULK1, MCM6, IGFBP6, INSIG1, KIF11, GSK3B, MCM2, GSN, CD24, RBMS1, PDCL, TIPIN, SIRPA, DIAPH3, CLCA2, PLCXD1, GOLIM4, NR2C2AP, TCEA3, CTSD, WFDC2, RRM2, MTURN, NUDT21, RGCC, CDK4, MIX23, TEDC2, PDGFA, ASCL2, FBLN1, ALDH3B2, CYP3A5, BAD, CEACAM6, MRPL12, CYP1A1, ALDH1A1, EXO1, S100A4, SPRR1A, PTPRZ1, SLC39A1, PYCR1, CDKN1A, DTL, ID1, TNNT1, POLQ, WDHD1, HPDL, ANXA10, IL1B, IFRD2, CNST, UBE2D2, ACY1, GABARAPL2, ASF1B, CEBPD, LCN2, HOOK2, PSMC3IP, RPTN, VANGL2, ZNF234, RNASEH2A, HES6, BGN, HPRT1, MUCL3, GK5, SERPINB2, PLPP2, TTYH2, DUT, FABP5, RRBP1, PLOD2, AKR1B10, MID2, SCGB1A1, MCRIP2, ATP5F1D, SLC29A1, RUNX1, MDK, NRM, BZW2, SOX9, KRT7, CLDN8, ZNF641, WARS1, ABHD3, DIPK1B, TP53, RAD21, MND1, UHMK1, OSBPL5, GAMT, TYW3, ATAD3A, POLE, PLAAT4, SKA3, PMEPA1, PPM1A, TK1, ORC1, UBL4A, FAM81A, EXOSC5, CDC25A, CCNY, NCAPG2, AOAH, SRM, MMP28, ALPG, HPGD, CYP1B1, MYC, CDH4, KLK10, AGFG1, TGM1, H4C8, RAB7B, FBP1, BAIAP2L2, TGIF1, SDCBP, CD320, YTHDC1, MCM4, SLC35B2, TMOD3, TLE5, ID2, COL8A2, SYNGR1, PROC, ID3, RANBP1, MCM5, GINS2, SCARA3, PRSS23, SF1, RBMX2, IDS, FLG, UNG, CCNE2, RYBP, TES, DHRS9, TMPRSS4, CBR3, BLM, RGS2, POLE2, TBC1D23, POLD1, WFDC11, TMEM97, MCM10, BCAT1, MAD2L1, CD70, IGFBP3, MMP1, TNFAIP2, DUSP6, RSPRY1, MCM7, RRS1, ITGB1, ADGRF1, KRT3, SGK1, TYMS, OAF, CENPM, RBPJ, CYP4B1, CDC45, TCEAL8, NME1, SUMO1, ANO6, CENPU, SFXN4, TMEM38B, KITLG, H2AC18, OSBPL1A, CENPK, CLCA4, H4C5, VTCN1, WDR74, DEFB1, RAD51, MCM3, MSH6, LIG1, XRCC3, ZMYND19, VWF, ASIC1, ALKBH8, RNFT1, SCAMP1, CDKN2B, ATAD2, KLK13, DPM2, SASS6, ASS1, TIMP3, CAD, NASP, CLEC2B, PLCD3

Column: pone.0014272.s009.xls-BI4_2h-HGNC_gene_symbol
Genes (319): HSPE1, UBA7, SMC2, MCFD2, GCNA, ZNF679, WFDC3, ATAD1, PPIG, CD79B, NAP1L1, ABCD3, FZD7, WDR47, SEMA6D, ATP2C1, BEGAIN, ACADM, THBS3, LSM3, MIB1, CDKN1B, PUS7L, MAL, TNPO1, TMX3, YWHAG, CYP3A5, ATAD2, UQCRB, PRODH, ADH7, ZFP36L1, C6orf62, DKK1, STT3B, FOXQ1, TATDN1, ARID5B, PIR, CREBBP, TNFRSF11B, CHST15, H1-2, DCBLD2, KRT13, PRKCD, ZFC3H1, TVP23B, UBE2V2, TMT1A, RPAP3, CEPT1, TJP3, DEPDC1, TRIM31, ID2, H1-1, AOPEP, CCSER2, TMED6, SERPINB3, NRP1, PWWP2A, SENP6, LEMD3, CBX1, DDIAS, HSPB3, PROM2, CTNNAL1, CDC25A, OSBPL8, HES1, RAP1GAP, ATF3, CENPQ, TMEM236, ANXA9, BRMS1L, CNFN, HES5, RTN4, TNFRSF14, MTBP, CLDND2, HAPSTR1, GBP2, FGD2, PYCARD, NXF1, USP8, ARID4A, MIX23, GTF2H5, HIGD1A, NDRG4, ERBB3, DDX21, JUN, NUDT21, SCNN1A, SEC61G, ERP44, ALDH3B2, FOS, IFI27L2, ESD, CYP4F3, ANKRD13D, DNAJB9, NDC1, BAMBI, PAK2, ASS1, ZNF658, FXYD3, PPTC7, STX19, PLK4, KLK11, MXD1, NCEH1, TMEM79, REL, ARHGAP12, TCF12, KLK7, GSKIP, TGM1, RAET1L, BMF, RXRA, PLS3, RIOK2, RECQL, MAN2A1, CRABP2, AASDHPPT, CETN3, PRP4K, E2F7, E2F3, TDG, WNT4, CXXC5, MATR3, PLA2G10, BCAT1, CSNK1G3, CYP4F12, MOCS2, P2RY2, C5orf34, ARL6IP1, VIPR1, PPFIBP2, MTPN, ALDH1A1, CDKN2A, EPHA4, DSG4, RAB40B, MYADM, MMP7, PDCD4, TRIM24, RRM2B, MUC16, RB1, G3BP2, IFITM1, FBXO32, ID1, OBI1, IVNS1ABP, CTTN, ANLN, LEMD1, ZWILCH, FGD3, TMEM123, CCDC117, SDCBP2, RC3H2, MTUS2, CCDC112, KLF5, JMJD1C, HRK, LIMA1, HS3ST2, KRT3, TPRKB, CLK1, ZNF10, RPS29, NUFIP2, TMEM45B, KRT15, GPAM, MBNL1, WDHD1, DDX3X, USP53, NDUFB3, CDK5R1, STARD13, KLK10, OLFM4, LCOR, AKR1C2, MMP9, PALM, CLIC3, ITGAV, POT1, CHCHD7, VTCN1, HES2, RPTN, CLDN8, PTHLH, SLC39A2, ROCK1, PMEPA1, CKAP2, SLPI, PI3, MRPL33, TMTC3, BLVRB, AMD1, VANGL2, EIF5, WDR26, SCGB1A1, PGAM4, KLF4, ZBTB41, GPRC5A, LGALS7, EDAR, BCL6, WAC, RASD1, FIGNL1, RAD54B, HBEGF, NFRKB, HSPH1, NMRK1, TCEA3, KLHL28, BCLAF1, SP3, YPEL3, NOXA1, DAPL1, PSMA4, KRT16, PRRC2C, MAF, VWF, TMSB4X, SPIN1, APCDD1, SMARCA5, ALDH3A1, HSP90AA1, NUAK1, ARRDC4, CUL4B, RAP2A, HIF1A, GSN, SLC25A36, EIF4G2, RPL39, HSPD1, KRT10, CLCA4, HNRNPA0, STON1, MMP12, PHF23, CRACR2B, PPP1R8, TNFSF10, NEDD1, ATP6V1B1, ADGRA3, CMTM6, CLASP2, VAV3, RIPK4, CTDSPL2, CD9, SLC9A6, NBN, NRIP1, BNIPL, LTN1, CBFB, RASL10A, BIRC2, EXPH5, EIF3J, SPRR1A, INKA1, ACKR3, RBM14, TSC22D1, FLRT3, ETV5, TRAM2, S100A4, TOP2A, ADM

Column: pone.0014272.s009.xls-BI4_4h-HGNC_gene_symbol
Genes (277): NDRG4, DEFB1, CYP3A5, ZNF483, RIPK4, SCGB1A1, BBOX1, FAM107B, RBM14, IL20RB, SLC25A19, MMP12, KRT19, CCS, SF1, PLCXD3, SLC39A2, ATP6V1B1, CHKA, MGST2, DCBLD1, HES6, MPPED2, PLXNB1, SCNN1A, CBR3, ZSCAN31, TIMP3, PHLDB2, SPRED1, GJB2, RBBP5, P2RY2, RYBP, ANXA9, LYNX1, TRIM22, HPGD, DLK2, CLEC2B, PDCL, UGCG, CLDN1, CYP1A1, CNTRL, TNS3, WNT4, NRG2, ADAMTS1, CDK18, FICD, TNFSF13B, TMEM79, PLEKHB2, OLFML2A, DAPL1, ZBED2, TRIM47, FBXO32, BAMBI, SOST, RXRA, CLDN8, FCAR, CYBRD1, KRT13, WNT7B, SAMD9, PLOD2, NPAS1, PYCARD, DUOXA1, SLC5A8, JAG1, NMRK1, IL1B, CCNE1, PELI2, MVP, AKR1B10, ASCL2, KRT16, PRODH, MAOA, TNFAIP2, YPEL3, VSNL1, GSN, TP53INP1, ADH7, RNF6, CLIC3, PMEPA1, PLD1, TSC22D2, ALDH3A1, EPN3, GPX2, VWF, TSC22D3, PIK3IP1, FXYD3, DAAM1, VASN, ASXL1, SREBF1, HECW2, HS3ST2, GNE, TNFRSF1A, PROC, SCEL, ID1, ORC6, ALDH3B2, MBTD1, ADARB1, ZNF33B, IGFBP2, CCDC9B, KLK13, CAMK2A, ACP3, EIF5A2, SERPINB13, ID2, PLEKHG3, ARTN, MMP13, PTHLH, SLC2A12, E2F7, KRT15, BCL11B, ASIC1, DSG4, MMP10, PDZD2, EVA1A, LGALS1, GPRC5A, SLIT2, PTPRZ1, OSBP2, PALM, TRIM31, AKR1C3, FGFBP1, IL15, HOGA1, EPHA4, BCO1, ID3, DUSP10, NAB1, CHMP6, KLK7, AKR1C4, WFDC3, CCN2, ANKRD22, CYP4F3, HACD4, C1orf116, BHLHE41, BMF, RAET1L, CXCL8, PLAC8, CYP1B1, WFDC11, NOCT, OVOL2, TMEM139, AKR1C2, PTGR2, FUT2, F3, VKORC1L1, CD70, TACC2, EDAR, HMGCS1, SP4, TCEA3, JADE2, RARA, CCDC191, GRB7, ADORA2B, PAK2, AJUBA, TNFRSF14, SDCBP2, CASP1, ZFP36L2, THBS1, CYP4F12, CXCL6, ZMYND19, LIPG, SLC25A36, ALDH1A1, TNFSF10, C1RL, TGFBR3, SPTLC3, PNLIPRP3, STARD13, S100A4, RBM4, BGN, GJB4, NEDD9, RNF39, C14orf132, ZNF385A, NR4A2, KLK11, DOCK8, RAB7B, DNAAF19, GPNMB, MUC16, ASB9, ZNF365, KRT1, HOXC13, NOXA1, SLC25A22, KHDRBS3, FILIP1L, ALPG, MBNL3, ZNF280C, IGFBP3, SEMA6D, BTN3A2, MTUS2, PAPLN, AGO2, HMOX1, SNX21, KRT10, RNF207, TMEM37, PHLDA3, OLFM4, SPOCK2, MAF, GPR87, OAS1, SPRR1B, CDKN2D, FAM222A, IRF7, DAPK1, LGALS7, LMTK3, GPR37L1, VAV3, SPON2, RPTN, KRT4, FGD3, ADGRF1, HCAR2, STON1, DDIT4, AOPEP, MCM10, HSPB3, GPER1, ECM2, RASSF5, RETREG1, CRABP2

Column: pone.0014272.s009.xls-BI4_12h-HGNC_gene_symbol
Genes (299): PAPSS2, SERPINB2, SLC43A3, ADI1, RUNX1, CLCA2, BIRC3, IL1B, ABLIM1, AOAH, UQCRH, RBMX2, LIG1, LEP, TYMS, TGFBR3, CYBRD1, DTWD2, ARL6, PLOD2, KRT3, KCTD15, GGH, VANGL2, TMEM45B, CD24, UBE2H, PTPRZ1, SLC71A1, BCAT1, CLDN8, DEFB123, MND1, ASCL2, UBE2Z, E2F7, CASP6, PPM1A, BHLHE41, EPHA1, ORC1, GABARAPL2, DAPL1, KPNA2, RRBP1, FLG, MCM10, MFSD11, CEBPD, DUSP11, ACY1, TNNT1, CDC45, TBC1D23, TMT1A, SCNN1A, GPX2, RGCC, KLK13, TIPRL, FABP5, SERTAD4, HPGD, SOX9, MCM7, GJB2, MIX23, CBLN3, WDR74, HMGB2, PFKL, CYP1B1, CHCHD6, GOLIM4, MOB3B, PSG5, CD70, CNGB1, SFXN4, TGM1, NAB1, KRT7, IVNS1ABP, CAPN3, TBL3, ALKBH2, TRIP6, SLC5A8, POLE2, TUBA1A, CDH5, TRIM47, ALDH3A1, VPS41, PLPP2, MCM5, XRCC3, LIN7C, IFIT2, CTSD, RNFT1, DBNDD1, UBL4A, SCARA3, MRPL12, CDC42EP5, TUBA4A, GBP2, CREG2, LNPEP, GET1, WFDC2, ALG11, PAICS, MTURN, ZNF483, SF3B1, POLE, LCN2, SERPINI1, ALDH3B1, DKK1, COL8A2, TAGLN, TMPRSS4, SYNE2, CLEC2B, CCNE2, TYW3, SLC38A5, RPTN, WFDC11, CDH4, CENPE, NDRG4, DUSP6, PNPLA8, VWF, TCEAL8, PMEPA1, GK5, H4C8, AAK1, ALDH1A1, RIN1, DTL, SSBP4, RYBP, NEK2, ID2, CAPZA1, MBP, C1GALT1, PLIN5, KITLG, EXO5, SCGB1A1, PLAAT4, PLA2G2D, HROB, MUCL3, ABCC3, CAD, CENPM, H4C5, BGN, EXO1, CD320, HMGB1, ZMYND19, PPP1CB, BAD, TSPAN13, SFN, CLCA4, PLCXD1, VTCN1, CYP4B1, HOOK2, NET1, TLE5, IL17RD, NBPF10, RUMY4, NASP, NIBAN1, CD151, TCN1, S100A4, KIFBP, TP53, ID3, SLC29A1, IGFBP3, SMAD5, ALPG, LSM5, MTFP1, NNT, NT5DC2, UHMK1, MACROD1, CYP1A1, ANXA10, TES, LOXL4, GSN, RAD21, CLIC3, MCM6, TEDC2, IGFBP6, LRATD2, TDP2, TXNRD1, ADGRF1, PRSS3, KLK10, SPRR1A, DIPK1B, FBP1, TUBB3, RBM14, SF1, CITED4, TNFAIP2, CYP3A5, MIGA1, PSG3, CDK4, ALKBH8, RMDN1, HES6, SOX13, ALG13, FKBP14, DEFB1, PRSS23, SCAMP1, ZWINT, OSBPL5, TNFRSF25, IFRD2, EXOSC5, NEURL3, RAB7B, PTGR2, BEX5, TMEM38B, PLLP, ABCA1, ASIC1, WDR33, PYCR1, DPM2, ALDH3B2, NBPF20, TCEA3, HNRNPU, RMI2, FBLN1, BAIAP2L2, GAMT, MMP7, MCM2, PDCL, ATP5F1D, BLZF1, DSP, EPHB6, NRG2, ZNF669, GINS2, MDK, SIRPA, RRS1, OSBPL1A, ITGB4, ECM1, SLC29A2, KRT16, SLC20A1, KRT10, CCNY, SLC39A1, ANKRD44, SAP18, AGFG1, FAT3, PDGFA, SYNGR1, TTYH2, KIF23, CDKN2B, UBE2D2, UGCG, RSRP1, SSTR2, HPDL

Column: pone.0014272.s009.xls-BI5_2h-HGNC_gene_symbol
Genes (383): DHX36, ALDH1A1, ABCC4, TMX3, HES1, H2BC5, HSPH1, CRY1, INKA1, NDRG4, APOBEC3B, XPO1, ADH7, SREBF1, RNF207, MCFD2, OTUD6B, KLK10, NBN, CREBBP, YWHAG, STK40, HCAR2, GUCA1B, ID3, PDCD4, PPP2R2A, TNFAIP2, TTK, RUNDC1, DEPDC1, PRRG2, ATF3, PLEKHA6, RDX, LAMB2, CRABP2, SCNN1G, SLC16A5, P2RY2, CDK5R1, AKR1C2, LGALS7, LIMK2, KLK11, BHLHE41, PSMC6, HSP90AA1, UBA7, ZNF654, RAP2A, PGM3, DSG4, RAB23, RAB26, FGD2, PUS7L, FYB1, LEMD1, CLK1, C5orf34, CNFN, GPR37L1, GPR15LG, HMMR, ANXA9, EDAR, ATAD2, CALML5, TPRKB, CASP6, NAP1L1, ADD3, MAGEF1, CETN3, SEC61G, PROM2, PWWP2A, G3BP2, ANKRD35, GPX2, SPRR1A, SDCBP2, FGD3, GPER1, OLFM4, MTUS2, HSPB3, RTN4, CXXC5, NDC1, S100A4, SP3, NEDD1, PPTC7, ATR, NUFIP2, GSN, H2AC18, TARDBP, STT3B, MATR3, HBEGF, OAS1, BEGAIN, LTN1, CEPT1, GTF2H5, PI3, RPAP3, DDX3X, PAK2, CDCA2, RECQL, WNT4, NDUFB3, WAC, FSTL3, NOTCH3, TMT1A, CEP120, ARL6IP1, CTNNAL1, HPGD, MPPED2, PRRC2C, DMTF1, CYTH2, LEMD3, LMAN1, KRT15, THBS3, MINDY1, EIF3J, SEMA6D, RC3H2, CTDSPL2, NMU, CCSER2, FZD7, FBP1, LSM3, S100A8, NCF2, MAN2A1, TJP3, HS3ST2, E2F7, TCEA3, ATP6V1B1, TCF12, RB1, FBXO11, NRP1, FIGNL1, BNIPL, CRACR2B, SLC39A2, MST1, CXCL8, APCDD1, UBE2V2, DCBLD2, CTTN, PRODH, RBM4, TMEM79, HCFC1R1, KLF5, PPP1R8, MYADM, TNFRSF11B, SHOC2, TRIM31, DDIAS, PRP4K, HRK, USP53, VWF, RNASE4, RPS29, RHOV, KCND1, HSPD1, PSMA4, STON1, FAT2, CLDND2, ARID4A, BCO1, MMP7, KRT6B, RSRP1, NEURL3, RXRA, TMEM45B, TNPO1, CLASP2, KRT3, TCN1, CLCA2, SCARA3, B3GALT4, HSPE1, NRIP1, ALDH3A1, MAN1A2, RACGAP1, WDR26, ZFC3H1, BCL6, PALM, PLK4, MAF, H1-2, ID1, BTF3L4, MTPN, RASD1, SCGB1A1, TATDN1, CSNK1G3, RBM14, RGS12, NOTCH1, KTN1, EIF4G2, ARRDC4, SENP6, ZWILCH, VTCN1, HES2, RAB40B, MIX23, KLF4, TRAM2, PTPN12, LCOR, HIF1A, FBXO32, DDX21, DKK1, BASP1, RRM2B, DRD4, SERPINB3, SMC2, CSRNP2, NCAPG, PIR, ALPG, MUC16, SCNN1A, DEFB1, EXPH5, CLCA4, HERC4, ITGAV, SMC4, ACKR3, BCAT1, IFI27L2, WDHD1, JUN, ALDH3B2, REL, ARID5B, PPIG, ASS1, SCG5, TNFSF10, WFDC2, VANGL2, CYP4B1, MTBP, TMEM37, RAD54B, CALD1, KRT13, HAPSTR1, CLDN8, CDK14, BIRC2, IFITM1, DAPL1, CYP3A5, MAL, NOXA1, CYP4F3, HMGB3, SCPEP1, RIOK2, ESD, MMP9, AOPEP, MBNL1, H1-1, PPFIBP2, CAT, CDKN1B, TNFRSF14, HIGD1A, NT5E, BRMS1L, SYT7, CLIC3, NUAK1, ERBB3, BGN, TVP23B, CCNA2, MMP13, CEP55, UQCRB, PCM1, OBI1, NMRK1, GPNMB, PPIB, SSPN, PLAC8, MMP12, IL15, EPHA4, KRT10, TOP2A, MAOA, CCDC117, GSKIP, WFDC3, ZNF658, ANKRD37, NICN1, CHST15, RIPK4, HELLS, ACADM, ANLN, YPEL3, FXYD3, SLPI, AMMECR1, ETV5, GPAM, ABHD5, GABRE, BCLAF1, NXF1, PLA2G10, PHF23, OSBPL8, CCDC112, EIF5, LIMA1, TGM1, POT1, NUPR1, MRPL33, HAT1, TROAP, FAM91A1, STARD13, KLK7, PYCARD, VAV3, NUDT21, JMJD1C, API5, CYP4F12, USP16, PAPSS1, CBX1, RPL39, TMTC3, PRKCD, KLHL28, RPTN, CENPQ, TMEM45A, SMARCA5, CD9, ME2, GBP2

Column: pone.0014272.s009.xls-BI5_4h-HGNC_gene_symbol
Genes (231): DUOXA1, RALGDS, PCED1B, DAPK1, SLIT2, RIPK4, CCDC9B, RAB7B, S100P, NDRG4, FAM222A, DAPL1, DSG4, LRRC75B, KRT4, RBM4, PDCL, FUT2, CYP1A1, TNFAIP2, DEPDC1, LGALS7, VPS9D1, LYNX1, ATP6V1B1, VSNL1, ADARB1, HSPB3, S100A4, MCM10, MTUS2, AOPEP, SPOCK2, ATL1, FJX1, GPR87, CYP4F12, VASN, WNT4, CLDN1, OVOL2, KRT1, GRAMD1A, WNT10A, ALDH3B2, FAM107B, GUCA1B, CYP4F3, ATAD2, HOGA1, IRX3, PRODH, TGFBR3, ID2, HS3ST2, JAG1, FGD3, TNS3, YPEL3, BAMBI, MUC16, MMP12, THBS1, HPGD, IL15, TIMP3, JADE2, TNFRSF14, PLD1, NRG2, PERP, TNFSF13B, ORC6, SERPINB13, PLOD2, TSKU, OLFM4, TMEM37, IRF7, ASXL1, EIF5A2, IGFBP3, SCARA3, PRRG2, NUP58, ASIC1, TRIM31, BMF, ADGRF1, RYBP, CYP3A5, SCGB1A1, AGO2, PIK3IP1, NOCT, VWF, SPRR1B, ALDH3A1, DUOX1, EPN3, TMEM79, TNFSF10, KLK7, MAOA, F3, SEMA6D, ALDH1A1, CCNE1, NPAS1, KRT15, IL1B, GRB7, RGS11, RASSF5, CEMIP2, PPP1R13L, MAF, RC3H2, RXRA, SLC25A19, UGCG, NME7, SLC39A2, RAET1L, ZMYND19, DHRS9, MED22, AKR1C2, AKR1C4, RNF39, ADAMTS1, RPL23, TSC22D1, BGN, EPHA4, FICD, CDKN2D, CLEC2B, CLCA2, PTHLH, TSC22D3, TRIM22, ASS1, MPPED2, CASP1, KHDRBS3, EDAR, KRT10, PLCXD3, BCO1, HOXC13, MMP13, NUPR1, ID3, RGS12, NAB1, OLFML2A, PLEKHA6, TMEM139, GPRC5A, DEFB1, CLCA4, AKR1C3, HCAR2, CRABP2, RNF6, FXYD3, ADH7, SDCBP2, ADORA2B, KLK11, CHMP6, FBXO32, PROC, NOXA1, CLIC3, C1RL, ZBED2, CLDN8, WFDC3, ZNF365, TNFRSF1A, MMP28, CBR3, ZNF385A, GSN, EZH2, SREBF1, SCNN1A, RPTN, GPX2, TRIM23, GBP6, LSMEM1, PROM2, HES6, SOST, PALM, PAPLN, CD70, BCL11A, PLAC8, GPER1, IGFBP2, KRT13, AKR1B10, E2F7, CYP1B1, TRIM47, C1orf116, KRT16, SSH3, SPTLC3, ZNF362, MT1H, ALPG, NUAK1, ECM2, GSKIP, TCEA3, DLK2, SPRR1A, AJUBA, RASD1, NMRK1, CRACR2B, ZNF467, CCN2, LSM5, PMEPA1, SP4
